Source: Rummagene, which extracts columns of genes from supplementary tables. Genes are given as human symbols even where the study used another organism, and not in the table's order.

Genes (23): BRD2 BRD4 CSNK2B VCP IMPDH2 DCTPP1 SIGMAR1 PRKACA CSNK2A2 PLAT TBK1 PTGES2 HDAC2 NSD2 PABPC1 ITGB1 RIPK1 MARK2 DNMT1 MARK3 ABCC1 PSEN2 GFER
Column: mmc7.docx-0-Target
Caption: Supplementary Table_1Enriched substructures/cores among assay chemicals for different measures, standardized to nanomolar units (nM). Three broad concentration ranges are used to isolate more interesting enriched features with respect to different sensitivities for the viral targets. Images of representative chemicals are shown for each target. Bonds and atoms appear in black. The enriched substructure is in red. GT = greater than; LT = less than; LTE = less than or equal to

Genes (21): PRKACA DNMT1 RHOA MARK2 NEK9 VCP NEU1 IDE HDAC2 BRD4 TBK1 MARK3 ABCC1 EIF4H LOX BRD2 TK2 IMPDH2 SIRT5 COMT ABHD12
Column: main.nxml--Target; mmc4.xlsx-Drug_Databases_Preds_1-Target; mmc4.xlsx-FDA_UNII_Preds_1-Target; mmc3.xlsx-Classification_CV-Target
Caption: 1. Next, we used a machine learning pipeline for predicting chemicals that interfere with SARS-CoV-**2**  Important chemical features for classification models. Top three physicochemical features for viral targets where the models classified chemicals as active vs inactive relative to broad inhibition or activition rather than a specific assay value (e.g. Ki, IC50, and AC50)BRD4HDAC2IDETBK1PRKACAMARK3IMPDH2ABCC1ABHD12BRD2COMTDNMT1EIF4HLOXMARK2NEK9NEU1RHOASIRT5TK2VCP

Genes (22): TK2 RHOA SIRT5 EIF4H NEU1 BRD4 VCP NEK9 MARK3 ACE2 MARK2 PRKACA LOX BRD2 ABCC1 IDE DNMT1 HDAC2 ABHD12 COMT IMPDH2 TBK1
Column: mmc6.xlsx-ZINC_Preds-Target; mmc5.xlsx-Supplementary_Information_3-Target
Caption: Supplementary_Information_4Top machine learning predictions for SARS-CoV-2 targets, filtered with respect to theoretical LD50 values and without regard for vapor pressure

Genes (25): ABCC1 PLAT ITGB1 HDAC2 VCP EIF4H RHOA NEK9 PRKACA DNMT1 IMPDH2 TBK1 RIPK1 ACE2 CSNK2B MARK3 COMT BRD4 DCTPP1 LOX PSEN2 SIGMAR1 IDE MARK2 CSNK2A2
Column: mmc6.xlsx-ZINC_Overlap_Chems_Multi_Target-Target
Caption: Supplementary_Information_4Top machine learning predictions for SARS-CoV-2 targets, filtered with respect to theoretical LD50 values and without regard for vapor pressure

Genes (24): DNMT1 NSD2 CSNK2B PABPC1 MARK3 GFER VCP CSNK2A2 RIPK1 ITGB1 PLAT PRKACA PSEN2 ACE2 DCTPP1 ABCC1 IMPDH2 BRD2 SIGMAR1 PTGES2 TBK1 HDAC2 MARK2 BRD4
Column: mmc4.xlsx-Drug_Databases_Preds_2-Target; mmc4.xlsx-FDA_UNII_Preds_2-Target; mmc3.xlsx-Regression_Test_Perf-Target
Caption: Supplementary_Information_2Machine learning predictions of SARS-CoV-2 targets for the DrugBank and Therapeutic Targets databases (Sheet 1; Sheet 2). Machine learning predictions of SARS-CoV-2 targets for the FDA UNII database (Sheet 3; Sheet 4). Structural similarity analysis (Sheet 5), which applies a fingerprint (circular or Morgan) approach to identify basic structural overlap between chemicals with known activity against the SARS-CoV-2 targets and drugs as well as other chemicals in the UNII database such as food additives. The similarity coefficient (Tanimoto) is on the scale 0–1 (1 = max similarity). The “DB” column is the database ID or name of the chemical that is compared to the >10, 000 chemicals in assays for the SARS-CoV-2 targets. Data are filtered to reflect the highest similarities

Genes (64): SLC6A15 NDUFAF1 ABHD12 NPEPPS VCP IMPDH2 GLA COMT NSD2 CIT DNMT1 CSNK2B CSNK2A2 GFER F2RL1 BRD4 GIGYF2 EIF4H IDE NDUFS2 MARK1 POLA1 NEK9 TK2 NDUFB9 PABPC1 NEU1 MTHFD2 LOX ATP6AP1 GNB1 PITRM1 PSEN2 GGH RIPK1 SLC1A3 DCTPP1 TBK1 COQ8B SLC27A2 RHOA BRD2 NDUFA5 PTGES2 MARK2 PRKACA SIGMAR1 SIRT5 PSMD8 PLAT ADAMTS1 NDUFS3 IGF2R NDUFAF2 HDAC2 SCARB1 HMOX1 MARK3 ABCC1 ADAM9 USP13 PCSK6 ITGB1 QPCTL
Column: mmc4.xlsx-Struct_Sim_Preds-Target

Genes (17): COMT MARK2 MARK3 PRKACA LOX NEK9 EIF4H VCP ABCC1 IMPDH2 DNMT1 BRD2 HDAC2 RHOA BRD4 TBK1 IDE
Column: mmc3.xlsx-Class_Model_Test_Perf-Target; mmc3.xlsx-Class_Test_by_Bootstrap_Iter-Target
Caption: Supplementary_Information_1Validation statistics using classification and regression-based support vector machine (SVM) models to predict inhibitory activity against SARS-CoV-2 targets. Sheet 1: Test set performance for classification-based models. Models are compared to an otherwise identical model where the training was performed on shuffled or permuted classification labels. P-values are based on a One-tailed Independent Samples T-test over 500 bootstrap iterations. Where possible, exact p-values are reported. Sheet 2: raw data for the Sheet 1 analysis. Sheet 3: Contains test set performance details for regression-based models. Sheet 4: Predictions of drugs provided in the supplementary information of Gordon et. al. (2020). These are expert curated and approved/investigational compounds with reported activities against select SARS-CoV-2 targets. Explanations and formulae for model performance metrics are in Materials and Methods

Genes (19): PTGES2 IMPDH2 VCP PRKACA SIGMAR1 MARK3 COMT CSNK2B MARK2 CSNK2A2 NEK9 DNMT1 BRD4 TBK1 DCTPP1 HDAC2 BRD2 RIPK1 ABCC1
Column: mmc3.xlsx-Preds_Known_Drugs_for_Targets-Target

Paper: PMC7409807
